Source: Rummagene, which extracts columns of genes from supplementary tables. Genes are given as human symbols even where the study used another organism, and not in the table's order.

Genes (5): CPT1A, G6PD, IDH2, SDHA, SLC2A1
Column: 41467_2026_68633_MOESM1_ESM.pdf-0-ASCT2

Genes (20): CD14, CD274, CD34, CD4, CD44, CD68, CD8A, CPT1A, CR2, FOXP3, G6PD, HLA-A, ICOS, IDO1, LAG3, PECAM1, PTPRC, SLC1A5, SLC2A1, SMN1
Column: 41467_2026_68633_MOESM3_ESM.xlsx-Supplementary_Table3-Supplementary_Table_3_Akoya_antibodies_used_in_PCF_panel

Paper: PMC12868679
